Gene lists read by software from the paper's tables and supplementary files (Rummagene). Names were converted to human gene symbols, whatever the organism studied; row order is not kept.

Genes (6): CDH18, NPTN, SERAC1, SH3GL3, TTC7A, ZNF592
Column: 12864_2024_Article_10287.nxml-Table_2-Candidate_Gene

Genes (11): BICD1, CACNA1D, CACNA2D3, HSF2, INTS9, MYO16, PAK5, SLC38A1, SYN3, SYT16, TNNI2
Column: 12864_2024_Article_10287.nxml-Table_3-Candidate_Gene

Genes (16): BICD1, CACNA1D, CACNA2D3, CDH18, HSF2, INTS9, MYO16, NPTN, PAK5, SERAC1, SH3GL3, SLC38A1, SYN3, SYT16, TTC7A, ZNF592
Column: 12864_2024_10287_MOESM3_ESM.xlsx-Table_S4-Unnamed_3

Paper: PMC11097541
